Paper: PMC3726539
Gene lists read by software from the paper's tables and supplementary files (Rummagene). Names were converted to human gene symbols, whatever the organism studied; row order is not kept.

Column: v1.xml-Table_1-Human_gene_family
Genes (11): ABCA1 ABCA3 ABCA4 ABCB6 ABCB7 ABCC4 ABCE1 ABCF1 ABCF2 ABCF3 ABCG1
